Paper: PMC7405456
Gene lists read by software from the paper's tables and supplementary files (Rummagene). Names were converted to human gene symbols, whatever the organism studied; row order is not kept.

Column: 40478_2020_1000_MOESM1_ESM.xlsx-Tabelle1-Gene_Region
Caption: coverage. Genes and chromosomal regions included in the panel are listed in Suppl. Table **1**  Additional file 1: Supplementary Table 1. Genes and chromosomal regions included in the targeted DNA panel. Most genes were covered using the CDS, for some well-known mutations only hotspot regions were targeted with SNP/small InDel calling being performed (SNP). Chromosomal regions were covered with commonly heterozygous SNPs for LOH and CNV analyzes. Genes included in LOH and CNV analysis were additionally covered with commonly heterozygous SNPs in intronic regions. Variations of genes and chromosomal regions may either be characteristic for a specific tumor entity (diagnostic), indicate actionable mutations for targeted therapies (targetable) and/or drug resistance (resistance) or be associated with impaired DDR. CDS: complete coding sequence, CNV: copy number variations, DDR: DNA damage response, LOH: loss of heterozygosity, SNP: single nucleotide variant
Genes (56): AKT1, ALK, ATRX, BRAF, CDK6, CDKN2A, CDKN2B, CIC, CTDNEP1, CTNNB1, DDX3X, EGFR, FGFR1, FUBP1, GLI2, H3-3A, H3C2, H3C3, IDH1, IDH2, JAK2, JAK3, KIAA1549, KIT, KLF4, KMT2D, KRAS, MET, MGMT, MLH1, MSH2, MSH6, MYC, MYCN, NF1, NF2, NOTCH1, NOTCH2, OTX2, PDGFRA, PIK3CA, PIK3R1, PMS2, PTCH1, PTCH2, PTEN, RB1, SMARCA4, SMARCB1, SMO, SUFU, TP53, TRAF7, TSC1, TSC2, VHL
